Source: Rummagene, which extracts columns of genes from supplementary tables. Genes are given as human symbols even where the study used another organism, and not in the table's order.

Genes (10): ATP5PF F10 F11 F12 F2 F3 F5 F7 F8 F9
Column: biomimetics-11-00068.nxml-Table_4-F_x; biomimetics-11-00068.nxml-Table_5-F_x

Paper: PMC12838687
